Paper: PMC4015956
Source: Rummagene, which extracts columns of genes from supplementary tables. Genes are given as human symbols even where the study used another organism, and not in the table's order.

Column: 1755-8794-6-44.nxml--Unnamed_2
Caption: gene expression in 13 out of the 85 quantified genes (=15% of genes) (Table **2**)  Results of gene expression dataSymbolABCA1ALOX5APCXCR2IL1RNNLRP3PPARGPTX3TLR2TNFCCR6DUSP2FFRA1MAPK10vs2 hCXCR3IL10RAINSIG1PDK4ITGB1LCN2SLC25A20ACADVLCYP4F3CCR2CLEC10AITGALIL18SELPLG
Genes (26): ABCA1 CCR2 ACADVL IL10RA PDK4 CCR6 LCN2 CXCR3 CYP4F3 INSIG1 MAPK1 PTX3 TLR2 CLEC10A SLC25A20 IL18 ITGAL NLRP3 ITGB1 ALOX5AP SELPLG TNF PPARG IL1RN DUSP2 CXCR2

Column: 1755-8794-6-44-S1.docx-2-Unnamed_0
Caption: with the following mean ±SEM characteristics: age, 54 ± 6 years; BMI, 22 ± **1**  Additional file 1: Table S1Demographic characteristics of subjects at inclusion. Table S2. Parent and product m/z values of LC-MS/MS analysis of eicosanoids. The eicosanoids in bold were selected for further processing. Table S3. Overview of selected genes related to inflammation and their primers; shaded genes are reference genes; genes in italic and with grey font did not pass quality control or were not considered for data analysis. Table S4. Gene-sets related to specialized biological functions and pathways selected from gene-array of a total of 85 genes. Table S5. Fold changes of genes. Figure S1. Statistical significance of repeated measurements, AUCmin, AUCplusand AUCtotal of inflammatory markers and clinical paramters (upper panel), oxylipins (middle panel) and gene expression data (lower panel) after OGTT, OLTT and OG + LTT versus control, green p < 0.05, yellow p < 0.01, orange p < 0.001. Figure S2. Mean ± SEM postprandial relative EPA, DHA, 17(S)-HDoHE, 17-keto-DHA in healthy subjects (N = 12) after ingestion of water (□), OGTT (◊), OLTT (△), OG + LTT (○). ANOVA: OGTT, OLTT, OL + GTT versus water: green p < 0.05, yellow p < 0.01, orange p < 0.001; water versus baseline; * p < 0.05, ** p < 0.01, *** p < 0.001  Click here for file
Genes (84): BCL2A1 IL6R SLC25A20 CCR6 EPHX2 CD14 SIRT1 ALOX12 CYP2J2 ITGA4 CCR7 NFKB2 CXCR3 ACADVL ADIPOR2 CYP4F3 PDE4B ADIPOR1 SELPLG NLRP3 CCL5 RELA ITGAL IL1B YWHAZ RETN MAPK6 ABCA1 PPARG LCN2 IL18 TLR4 CXCL10 CXCR1 CCR3 IKBKB ALOX5 MAPK8 ALOX15 SELL NFE2L2 PTGDS DUSP2 TLR2 CCR2 PDK4 IL1RN ITGB1 PTGS1 PTX3 CCR5 PTGES2 IL10RA SOD2 ACAA2 CLEC10A CCR1 HMOX1 MAPK1 TNFAIP3 CHUK TBXAS1 PPARA FPR2 NFKB1 GAPDH ITGB2 PLA2G4A TNF CDC42 CXCR2 IL10RB FFAR2 HIF1A NCF1 INSIG1 ATF3 NAB2 MMP9 CCL2 CX3CR1 SOD1 PTGS2 ALOX5AP
